Source: Rummagene, which extracts columns of genes from supplementary tables. Genes are given as human symbols even where the study used another organism, and not in the table's order.

Genes (32): STK11, ILF3, IFNGR1, FURIN, KEAP1, GTF3C1, AFDN, TAPBP, MAP2K2, OAZ1, EWSR1, GNA11, TSC1, DOCK9, BAP1, MAVS, GNAS, E2F4, CCND3, ELOB, TYK2, LGALS3, NECTIN2, NASP, AKT2, SPRY2, NRP1, TBC1D10B, PSMB7, TOLLIP, PIN1, PYCR2
Column: IMM-9999-0-s003.xlsx-Negative_control_genes-GeneName

Paper: PMC9537957
